Paper: PMC12460230
Source: Rummagene, which extracts columns of genes from supplementary tables. Genes are given as human symbols even where the study used another organism, and not in the table's order.

Column: fmed-12-1656718.nxml-Table_2-Gene
Genes (9): TJP1, CASP3, BCL2, CASP9, BAX, CLDN1, GAPDH, BCL2L1, OCLN
